Gene lists read by software from the paper's tables and supplementary files (Rummagene). Names were converted to human gene symbols, whatever the organism studied; row order is not kept.

Genes (6): CCL2, CCL5, IL10, IL13, IL2, IL6
Column: 1743-422X-8-398.nxml--Cytokine
Caption: IFNγ levels peaked during the first week of infection and most notably on day **3**  Serum cytokine levels in mice inoculated with DENV-1 isolates from patients with DF, DHF, and DSS, respectively, and independent of inoculated virus concentrationIFNγIL-1βIL-2IL-6IL-10IL-13MCP-1RANTESTNFα

Paper: PMC3170302
